Gene lists read by software from the paper's tables and supplementary files (Rummagene). Names were converted to human gene symbols, whatever the organism studied; row order is not kept.

Genes (126): AOAH, ARHGAP25, ARHGAP30, ARHGAP9, BIN2, BTK, C3AR1, CCR5, CCR7, CD163, CD37, CD48, CD5, CD53, CD69, CD84, CD86, CD96, CELF2, CIITA, CLEC4A, CLEC7A, CMKLR1, COTL1, CSF1R, CSF2RB, CXCR6, CYBB, CYTIP, DAPP1, DOCK10, DOCK2, EMB, EVI2A, EVI2B, FCMR, FGD2, FGL2, FPR1, FPR3, FYB1, GIMAP4, GIMAP6, GPR132, GPR171, GPR183, GPR65, HACD4, HCK, HCLS1, HLA-DMB, HLA-DOA, HLA-DPA1, HLA-DPB1, HLA-DQA1, HLA-DRA, IKZF1, IL10RA, IL12RB1, IL16, IL7R, INPP5D, ITGA4, ITGB2, ITK, KCNA3, KCTD12, KLHL6, LCP2, LY75, LY9, MMP25, MNDA, MPEG1, MS4A4A, MS4A6A, MS4A7, MYO1F, NCKAP1L, NFAM1, NLRC3, NLRP3, P2RY10, P2RY13, PARVG, PDCD1LG2, PIK3R5, PILRA, PLCB2, PPP1R16B, PRDM1, PRDM8, PRKCB, PRKCH, PTGER2, PTPN22, PTPRC, RASSF2, RCSD1, RUNX3, SAMSN1, SASH3, SCIMP, SELPLG, SIDT1, SIRPB2, SLA, SLA2, SLC8A1, SPN, SRGN, ST8SIA4, STING1, TAGAP, TESPA1, TFEC, THEMIS, THEMIS2, TLR8, TNFRSF1B, TNFSF8, TRAT1, WAS, WDFY4, WIPF1, ZNF831
Column: MCO2-3-e149-s001.docx-2-Correlated_Gene
Caption: that the IRF8 transcription was negatively correlated with higher tumor stages and grades (Figure **S1A–C**)  Figure S1 IRF8 mRNA expression and copy number were downregulated in HCCFigure S2 IRF8 coexpression networks and enrichment analysis in HCCFigure S3 Correlation of IRF8 and the expression of the four seed genes with tumor purity and immune cell infiltration levels in LIHCFigure S4 Kaplan–Meier survival analysis of IRF8 coexpressed genes in liver cancer samplesTable S1. Correlation of IRF8 expression and clinicopathological variables in patients with HCCTable S2. Univariate and multivariate analyses of IRF8 expression in HCCTable S3. IRF8 coexpression genes in HCCTable S4. The expression levels of four crucial IRF8 coexpressed genes in HCCDB  Click here for additional data file

Paper: PMC9271887
